Paper: PMC3766266 (part 28 of 105)
Gene lists read by software from the paper's tables and supplementary files (Rummagene). Names were converted to human gene symbols, whatever the organism studied; row order is not kept.

Column: 1476-4598-12-70-S6.xlsx-c2_all_v3_1_symbols_7ARACNE_FAe-ADH7
Genes (1852): AAMDC, ABCA1, ABCA6, ABCA8, ABCB1, ABCC2, ABCG1, ABHD5, ACACA, ACAT1, ACE, ACIN1, ACKR3, ACOT13, ACOT7, ACOX3, ACTG1, ACVR1, ACVRL1, ADA, ADAM19, ADAM23, ADAM28, ADAMTS1, ADAMTS13, ADAP2, ADCY6, ADCY8, ADCY9, ADGRG6, ADH1B, ADH5, ADIPOQ, ADM, ADRA2A, ADRA2B, ADRB1, ADRB2, AFF4, AGAP1, AGFG1, AGPAT1, AGR3, AJUBA, AKAP12, AKAP13, AKR7A2, AKT1, ALAS1, ALB, ALDH1A2, ALDH2, ALDH7A1, ALDH9A1, ALDOA, ALG13, ALKBH3, ALOX5, ALOX5AP, ALX1, AMIGO2, AMN, AMPD3, ANK3, ANKH, ANKS1B, ANO4, ANP32E, ANPEP, ANXA1, ANXA11, ANXA2, ANXA4, ANXA5, ANXA9, AP2A2, APAF1, APBB1, APH1A, APLP2, APOB, APOE, APOOL, AQP1, AR, ARF3, ARF4, ARFGEF1, ARFGEF2, ARG1, ARHGAP21, ARHGAP29, ARHGAP39, ARHGAP5, ARHGAP6, ARHGAP8, ARHGDIB, ARHGEF18, ARHGEF5, ARID4B, ARID5B, ARIH1, ARIH2, ARK2C, ARL14EP, ARL4C, ARL6IP1, ARMC3, ARMC8, ARNT, ARRDC3, ARTN, ASAH1, ASB2, ASH1L, ASNS, ATF2, ATF3, ATF5, ATF6, ATIC, ATM, ATP1A2, ATP1B3, ATP1B4, ATP2A2, ATP5F1B, ATP5F1D, ATP5PD, ATP6V0A1, ATP6V0A4, ATP6V0C, ATP8A1, ATP8A2, ATP8B1, ATP8B4, ATP9A, ATP9B, ATR, AUH, AUTS2, B2M, B3GALT1, B3GNT2, BAD, BAIAP2, BARD1, BAX, BAZ1B, BCAN, BCL11A, BCL2L11, BCL7A, BDKRB2, BGLAP, BGN, BHLHE40, BIRC3, BLM, BLNK, BLOC1S1, BLVRB, BMERB1, BMP3, BMP5, BNC2, BNIP3, BNIP3L, BOP1, BPNT2, BRD4, BSG, BTG1, BTG2, BTG3, BTN2A1, BTN2A2, BZW2, C11orf24, C18orf21, C19orf53, C1QA, C1QBP, C3, C3orf52, C4A, C5AR1, C8orf58, CA12, CA6, CACNA1E, CACNA1S, CACNG3, CAD, CALCR, CALM2, CALR, CAMK2B, CAMKK2, CAND2, CAPG, CAPZA2, CARD11, CASP10, CASP4, CASP8, CAST, CAT, CAV1, CAV2, CBFA2T3, CCAR1, CCDC167, CCDC43, CCDC71L, CCDC88C, CCL11, CCL20, CCL22, CCL7, CCL8, CCN2, CCNA2, CCNB1, CCNB2, CCNC, CCND1, CCNE2, CCNG2, CCNH, CCNI, CCNO, CCRL2, CCT5, CD1A, CD1D, CD28, CD3E, CD40LG, CD55, CD59, CD63, CD68, CD7, CD82, CDC25C, CDC42, CDC42EP4, CDC5L, CDC6, CDCA3, CDCA7L, CDH2, CDH8, CDK1, CDK2, CDK4, CDK7, CDKN1A, CDKN1B, CDKN1C, CDKN2A, CDKN2B, CDKN3, CDS2, CDT1, CEACAM1, CEBPB, CEBPD, CELF1, CELSR2, CENPA, CENPE, CENPF, CENPL, CENPP, CENPV, CEP55, CETN2, CFH, CFHR3, CFHR4, CFLAR, CFP, CGA, CHD3, CHD4, CHD6, CHEK1, CHFR, CHI3L1, CHKB, CHMP1A, CHPT1, CHRM3, CHRNA7, CHRNB1, CHST1, CHST15, CHST2, CIB1, CIRBP, CITED2, CKAP2, CKAP4, CKB, CKS1B, CLASP2, CLASRP, CLCF1, CLDN1, CLDN16, CLDN3, CLDN7, CLDN8, CLEC4D, CLEC7A, CLIC6, CLK1, CLTB, CLTRN, CNN1, CNOT12, CNOT9, CNP, COG6, COL11A2, COL16A1, COL17A1, COL3A1, COL4A2, COL5A2, COL6A1, COL6A3, COL9A2, COL9A3, COLEC12, COP1, COPG1, COTL1, COX4I1, COX6C, CPA3, CPN1, CPNE7, CPPED1, CPT1B, CPT1C, CRABP2, CREBBP, CRIP1, CRK, CRYAA, CRYAB, CRYGA, CSE1L, CSF1, CSF2, CSF2RB, CSK, CSMD1, CSNK1D, CSNK1G2, CSNK2A1, CSRP2, CTCF, CTDP1, CTHRC1, CTNNA2, CTNNB1, CTPS1, CTSB, CTSC, CTSL, CX3CL1, CXADR, CXCL10, CXCL3, CXCL8, CYB561, CYCS, CYP19A1, CYP1B1, CYP21A2, CYP24A1, CYP2A7, CYP2J2, CYP2W1, CYP39A1, CYP4F11, CYP51A1, CYRIA, CYTH1, CYTH3, DAB2, DACH1, DAG1, DAGLB, DBT, DCN, DCTN2, DCTN3, DCTPP1, DDIT3, DDIT4L, DDR1, DDR2, DDX17, DDX20, DDX23, DEF8, DENND11, DENND2B, DEPDC1B, DGAT1, DGKB, DHCR24, DHRS1, DHRS2, DHRS3, DHX38, DIAPH1, DIAPH2, DICER1, DIP2C, DIXDC1, DKC1, DLEC1, DLGAP5, DMKN, DNAH6, DNAJB11, DNAJC19, DNAJC8, DNM1, DOHH, DOK4, DPP6, DPY19L1, DPYSL2, DR1, DROSHA, DRP2, DSC2, DST, DSTN, DTNBP1, DTX3L, DTX4, DTYMK, DUSP3, DUSP6, DUSP7, DUT, DYNC2LI1, DYNLL2, DYRK1A, E2F1, E2F2, E2F6, E2F8, EBF3, EBP, ECT2, EDRF1, EFNB2, EGFR, EGLN1, EGLN3, EGR1, EGR3, EHF, EIF2AK2, EIF2AK3, EIF2S1, EIF3B, EIF3E, EIF4B, EIF4E, EIF4E3, EIF5, EIF5AL1, ELAVL1, ELAVL2, ELF2, ELF3, ELOC, ELOVL2, EMX2, ENDOD1, ENO2, ENO3, ENOSF1, ENPP2, EP300, EPB41, EPHA3, EPHA5, EPS15, EPS8, EPS8L1, ERBB3, ERCC5, EREG, ERGIC2, ERVW-1, ESR1, ESYT1, ETS2, EVL, EXO1, EXOC5, EZH2, F11R, F3, FAABTP, FABP3, FABP4, FABP5, FADS1, FAM110C, FAM153A, FAM43A, FAR2, FARS2, FASTKD3, FBLN2, FBN1, FBXO16, FBXO31, FBXO43, FBXO5, FBXW4, FCGR2B, FCGRT, FCHO1, FERMT2, FGB, FGF18, FGF9, FGFBP1, FGFR4, FGR, FHL1, FILIP1, FKBP3, FLNA, FLNB, FLOT2, FN1, FNBP4, FNIP2, FOSB, FOSL1, FOXB2, FOXC1, FOXD1, FOXJ3, FOXM1, FOXN3, FOXO1, FOXO3, FOXQ1, FRS2, FRZB, FSCN1, FSCN2, FSTL1, FTMT, FUT8, FYB1, FZD8, G0S2, G6PD, GABPB1, GABRA1, GABRB2, GABRP, GADD45B, GAL, GALK1, GALM, GALR2, GAMT, GART, GAS1, GASK1B, GATB, GATM, GBA1, GBP5, GCH1, GCK, GDA, GDPD1, GEM, GEMIN6, GET3, GFI1, GFOD1, GFRA3, GGA1, GGTA1, GIMAP5, GINS3, GJA1, GJB3, GLB1, GLDC, GLIPR1, GLO1, GLUD1, GMPR2, GNA12, GNA15, GNAI2, GNAI3, GNAS, GNG11, GNG2, GNG4, GNGT1, GNL3, GNPDA1, GNPNAT1, GOLGA4, GOLGB1, GOLM1, GOT1, GOT2, GP1BA, GP5, GPAA1, GPATCH4, GPD1L, GPR107, GPR132, GPR137C, GPR160, GPR171, GPR183, GPR65, GPX3, GPX4, GRB2, GRB7, GRIA4, GRIN2A, GRM5, GRM7, GRN, GSDMB, GSK3A, GSKIP, GSPT1, GSTA1, GSTK1, GTF2E2, GTF2F2, GTF2H4, GTF2I, GTF2IRD2, GTPBP10, GUK1, GULP1, GUSB, GXYLT2, H2AC18, H2AC25, H2AC4, H2AC6, H2AZ1, H2BC3, H2BC5, H2BC9, H3-4, H3C12, H4C13, H4C14, H4C9, HAS3, HBB, HBD, HBEGF, HBG2, HCK, HCLS1, HDAC1, HDAC11, HDDC2, HEATR1, HERPUD2, HEXA, HGSNAT, HHATL, HINT1, HIP1R, HLA-DQA1, HLA-DQB1, HLA-E, HLA-F, HLF, HLX, HMCES, HMGA1, HMGB1, HMGCS2, HMGN3, HMGN4, HMMR, HNRNPA1, HNRNPA3, HNRNPF, HNRNPK, HNRNPLL, HNRNPU, HOXA10, HOXA2, HOXA6, HOXA9, HP, HPF1, HPGD, HPSE2, HR, HRAS, HRCT1, HS2ST1, HS6ST1, HSD11B1, HSP90AA1, HSPB7, HSPB8, HSPD1, HSPE1, HSPG2, HSPH1, HTR2B, HTR2C, HTR4, HYAL1, HYAL2, ICAM1, ID2, ID3, ID4, IDH2, IFI30, IFI35, IFI44, IFI44L, IFIT5, IFNA16, IFNA5, IFNG, IGBP1, IGF1, IGF2, IGF2BP2, IGFALS, IGFBP3, IGFBP5, IGFBP6, IGFBP7, IHH, IKBKB, IKBKG, IL10, IL13RA1, IL17RB, IL17RC, IL18, IL1B, IL1R1, IL22RA2, IL2RA, IL32, IL36RN, IL4, IL4R, IL6, IL6ST, IMP4, IMPA2, INA, INS, INSIG1, INTS11, IRAG1, IRF1, IRF3, IRF8, IRS1, ISOC1, ITCH, ITFG2, ITGA11, ITGA7, ITGAD, ITGAX, ITGB1, ITGB4, ITGB5, ITGB8, ITIH4, ITPK1, ITPR2, ITPR3, JAG1, JAG2, JAK1, JMJD8, JPT1, JUN, KALRN, KANK2, KCND2, KCNG1, KCNG3, KCNJ10, KCNJ8, KCNK1, KCNK10, KCNK15, KCNMB2, KCNMB4, KCNN4, KCNQ5, KDELR1, KDELR2, KDM5B, KDSR, KHDRBS3, KIAA0040, KIF11, KIF20A, KIF21A, KIF23, KIF2C, KIF3C, KIF5B, KIFC1, KITLG, KIZ, KLF10, KLF11, KLF9, KLK2, KLKB1, KPNA1, KRAS, KRT1, KRT15, KRT18, KRT19, KRT81, KRT86, KRTAP19-1, KRTAP9-9, KTN1, LAMA2, LAMA4, LAMA5, LAMB2, LAMB3, LAMB4, LAMC3, LAMP1, LAMP2, LAMP5, LAPTM4B, LAPTM5, LARP1, LASP1, LAX1, LCN2, LCOR, LDAF1, LDB2, LDLR, LEP, LETMD1, LFNG, LGALS2, LGALS3BP, LGALS4, LHCGR, LHFPL6, LIF, LIFR, LIG1, LIG3, LILRB3, LIMCH1, LIMK2, LIX1L, LMNB1, LMO2, LOC389831, LOC647264, LONP1, LPAR1, LPAR3, LPCAT1, LPIN2, LPP, LRIG1, LRIG2, LRP10, LRP1B, LRP4, LRP5, LRP6, LRRC17, LRRC8D, LRRN2, LRRTM2, LRWD1, LSM3, LSM4, LST1, LTA4H, LTB, LTBP1, LTBP2, LTF, LUC7L3, LY96, LYN, LYPLA2, LYZ, MAD2L1, MAF, MAGEA3, MAGI3, MALT1, MAML1, MANF, MAOB, MAP2K1, MAP2K3, MAP3K11, MAP3K14, MAP3K6, MAP4K4, MAPK1, MAPK14, MAPK15, MAPK3, MAPK7, MAPK8, MAPKAPK3, MARCHF3, MARK3, MAT2A, MATN4, MB, MBP, MBTD1, MBTPS2, MCM5, MCM6, MCM7, MCMBP, MCUR1, MDFIC, ME2, MED13L, MED23, MEF2A, MEGF10, MERTK, MESD, MET, METTL1, MFAP2, MFAP4, MFSD1, MGAM, MGLL, MGST3, MICAL1, MID1, MIF, MIS12, MIS18A, MITF, MIXL1, MKRN1, MLST8, MME, MMP14, MMP2, MNT, MNX1, MORF4L2, MOV10, MPEG1, MPHOSPH6, MPL, MPV17, MPZL1, MRPL19, MRPL34, MRPL44, MRPL52, MRPL53, MRPL58, MRPS12, MRPS34, MSRB2, MSX1, MT-ND3, MT1A, MT1F, MT1H, MT2A, MT3, MTA3, MTAP, MTERF3, MTHFD2, MTIF2, MTMR11, MTMR2, MTMR3, MTMR7, MTOR, MUC1, MUS81, MX1, MXD1, MXRA7, MYB, MYBBP1A, MYBL1, MYC, MYH11, MYL10, MYL11, MYL7, MYL9, MYLIP, MYO1D, MYO5A, N4BP2L2, NAA16, NAB2, NABP1, NAE1, NAGK, NANOS3, NAP1L1, NAT2, NAV2, NBN, NBR1, NCAM1, NCAPD2, NCAPG, NDEL1, NDRG2, NDUFA1, NDUFB2, NDUFB6, NECTIN3, NECTIN4, NEDD4, NEDD4L, NEFH, NEFL, NELFE, NEMP1, NETO2, NEURL3, NFATC1, NFE2, NFE2L3, NFIL3, NFIX, NFKB1, NFKBIA, NGF, NHERF1, NIBAN1, NIBAN3, NKD1, NKG7, NKX3-1, NKX6-1, NLGN2, NMB, NMI, NMNAT1, NMS, NNT, NOL8, NONO, NOTCH3, NPB, NR0B2, NR6A1, NREP, NRG1, NRN1, NRP1, NSD2, NSMCE2, NT5C, NT5C1A, NTSR1, NTSR2, NUCLEOLIN, NUDT12, NUP133, NUP210, NUP62, OAS1, OASL, OAZ1, OGFOD3, OGG1, OLFM1, OLFM3, OLFML2A, OLR1, OPRD1, OPRK1, OPRM1, OR13H1, OR6K6, ORC6, ORMDL3, OSMR, OSTM1, P2RX6, P2RY6, P3H2, PACSIN1, PADI2, PAF1, PAFAH1B2, PAGE1, PAICS, PAK1, PAK6, PALLD, PAPPA, PARD6A, PARS2, PAWR, PBX3, PC, PCDHGA9, PCGF2, PCK2, PCLAF, PCNA, PCOLCE, PDCD10, PDCD4, PDCD6, PDE1B, PDE3B, PDE8B, PDE9A, PDGFA, PDGFB, PDGFD, PDGFRA, PDIA3, PDK1, PDK3, PDLIM3, PDLIM4, PDLIM5, PDPK1, PDX1, PDZK1, PEA15, PEG3, PENK, PERP, PEX11A, PEX16, PFKL, PFN2, PGK1, PGM1, PGRMC1, PHLDA1, PHLDA2, PHOX2B, PI4KA, PIAS2, PIEZO2, PIK3CA, PIK3CB, PIK3R1, PIK3R5, PIM2, PKP4, PLA2G6, PLA2R1, PLAAT3, PLAC8, PLCB2, PLCB4, PLCG2, PLD1, PLD2, PLEKHA7, PLEKHF2, PLIN1, PLIN2, PLK1, PLOD2, PLP1, PLP2, PLPP3, PLSCR1, PLTP, PLXNA1, PLXNC1, PNISR, PNLIP, PNO1, POGK, POLA2, POLD1, POLD3, POLE, POLE2, POLR2D, POLR2E, POLR2I, POLR3C, POLR3GL, POLR3K, POMC, PORCN, POU2F1, POU3F1, POU4F1, PPA1, PPBP, PPFIA1, PPIA, PPID, PPIH, PPM1A, PPP1CB, PPP1R15B, PPP1R2, PPP1R3C, PPP1R7, PPP2R1A, PPP2R5B, PRAF2, PRDM1, PRDX2, PRDX4, PRH1, PRIM2, PRKACA, PRKACB, PRKAR2B, PRKCA, PRKCB, PRKCD, PRKCE, PRKCI, PRKCQ, PRLR, PRND, PRPF6, PRPH2, PRSS3, PRXL2A, PSAP, PSAT1, PSEN2, PSIP1, PSMA2, PSMA3, PSMA5, PSMA7, PSMB3, PSMB5, PSMB6, PSMB7, PSMB8, PSMB9, PSMC2, PSMC4, PSMD11, PSMD12, PSMD13, PSMD3, PSMD4, PSMD8, PSMD9, PSME1, PSME2, PSME3, PSME4, PSPH, PSRC1, PSTPIP1, PTCRA, PTEN, PTGDS, PTGER2, PTGES, PTGR3, PTGS1, PTGS2, PTH, PTN, PTP4A1, PTPN1, PTPN13, PTPRA, PTPRC, PTPRJ, PTPRR, PTPRS, PTTG1, PTX3, PUDP, PURA, PUS3, PYCARD, PYGB, QNG1, QPCT, QSOX1, R3HDM4, RAB11FIP2, RAB17, RAB1A, RAB25, RAB2B, RAB32, RAB33A, RAB40B, RAB40C, RAB43, RAC1, RACGAP1, RAD51AP1, RAE1, RAF1, RAI2, RALGDS, RALGPS1, RALY, RAMP3, RANBP10, RANBP9, RAP1A, RAPGEF1, RAPGEF5, RASA1, RASEF, RASGRF2, RASGRP3, RASIP1, RASSF3, RBBP5, RBBP6, RBBP8, RBBP8NL, RBFOX2, RBKS, RBL1, RBL2, RBM3, RBM39, RBMS1, RBP4, RBPMS, RCAN1, RCHY1, RCN1, RDH11, RECQL5, REEP1, REG1A, RELA, RELB, RETREG1, REV1, RFC4, RFK, RGS1, RGS16, RHD, RHEB, RHOA, RHOBTB1, RHOC, RHOJ, RHOQ, RICTOR, RIN2, RIOK3, RNF138, RNF145, RNF43, RNH1, RP2, RPA1, RPA3, RPL12, RPL13A, RPL15, RPL18A, RPL22, RPL24, RPL26L1, RPL36AL, RPL39L, RPL41, RPL7, RPLP0, RPLP1, RPLP2, RPS12, RPS23, RPS25, RPS29, RPS5, RPS6KA1, RPS6KB1, RRAS2, RREB1, RRM1, RRM2, RSPH1, RSU1, RTCB, RTL10, RTN4, RUNX1, RUNX2, RWDD2B, S100A10, S100A2, S100PBP, SAA1, SACS, SAE1, SAMD3, SAMD4A, SAMHD1, SAR1A, SATB1, SCAF11, SCAI, SCARB1, SCARB2, SCD, SCHIP1, SCML1, SCN2B, SCN3A, SDC2, SDC4, SEC62, SELENBP1, SELENOS, SELENOT, SELL, SELPLG, SEMA3C, SEMA4D, SEMA6A, SEPTIN1, SEPTIN2, SERPINB6, SERPINB8, SERPINE1, SERTAD2, SERTAD4, SET, SETD1A, SETX, SF3A2, SFTPA2, SFXN3, SGK3, SGMS1, SGO2, SGPP2, SGSH, SH3BP5, SH3KBP1, SHANK2, SHC2, SHMT1, SIK3, SIM2, SIN3B, SIPA1L3, SIRPA, SIX3, SKIC3, SKIL, SKP1, SKP2, SLC12A6, SLC15A4, SLC16A10, SLC17A4, SLC19A2, SLC1A3, SLC1A7, SLC22A5, SLC24A3, SLC25A30, SLC25A32, SLC25A39, SLC26A6, SLC27A2, SLC2A1, SLC2A3, SLC2A4, SLC2A5, SLC30A5, SLC31A1, SLC35D1, SLC35E3, SLC38A1, SLC39A14, SLC44A4, SLC5A4, SLC6A15, SLC7A11, SLC7A3, SLC7A4, SLC7A7, SLC9A8, SLFN12, SLFN12L, SLIT3, SLURP1, SMAD5, SMAD7, SMARCA1, SMARCD2, SMC4, SMC5, SMC6, SMIM13, SMURF2, SNAP25, SNCA, SND1, SNRPE, SNRPN, SOCS3, SOD1, SOD2, SOS1, SOS2, SOX4, SPARC, SPCS3, SPHK1, SPHK2, SPRED1, SPRR1A, SPRR1B, SPRY1, SPTAN1, SPTLC2, SRC, SRD5A1, SREBF1, SRGN, SRM, SRP54, SRPK1, SRPX2, SS18, SSB, SSBP1, SSTR1, ST3GAL2, ST6GALNAC4, ST6GALNAC6, STAB1, STAG1, STAG2, STAM, STAM2, STAMBPL1, STAP1, STAT1, STAT5A, STC1, STC2, STEAP1, STEAP4, STK11, STK39, STK4, STMN1, STOM, SUCLG1, SUCLG2, SUFU, SULF1, SUMF2, SUMO1, SUPT16H, SUPT20H, SUSD3, SUZ12, SVIL, SYF2, SYNCRIP, SYNE2, SYNPO2, SYT1, SYTL2, TAB2, TAC4, TAF12, TAF1C, TAF7, TAF9, TAGLN, TAGLN2, TALDO1, TANGO2, TARP, TAS2R45, TASOR2, TATDN2, TAX1BP3, TBC1D1, TBC1D9, TBCA, TBR1, TBX5, TCF12, TCF4, TCF7L1, TCN1, TDO2, TDRD7, TEAD4, TEK, TERF1, TERT, TEX15, TFAP2C, TFDP1, TFEC, TFF3, TFPI, TFRC, TGFBR3, TGIF1, TGIF2, TGS1, TH, THBS2, THEM6, THEMIS2, THUMPD3, TIAM1, TIMM10B, TIMM8B, TIMM9, TIMP2, TIRAP, TJP1, TLCD4, TLE1, TLR1, TLR2, TLX1, TM4SF1, TMBIM4, TMC8, TMED5, TMED9, TMEM131L, TMEM134, TMEM158, TMEM167A, TMEM171, TMEM205, TMEM258, TMEM268, TMEM45A, TMEM74B, TMPO, TMPRSS2, TMTC3, TNFAIP3, TNFRSF1A, TNFRSF1B, TNFRSF21, TNFSF10, TNMD, TNNC1, TNNI3K, TNPO1, TOB1, TOMM34, TOP1, TOP2A, TOPBP1, TOR3A, TOX, TP53INP1, TP63, TPD52, TPK1, TPP2, TRAF2, TRAF5, TRAK2, TRIB3, TRIM21, TRIM29, TRIM32, TRIM37, TRIM38, TRIM9, TRIP13, TRMT1, TSC22D3, TSPAN3, TSPAN4, TSPO2, TSPYL2, TST, TTK, TUBA3C, TUBA4A, TUBB, TUBB1, TUT7, TWIST1, TYMP, UBA1, UBA3, UBA52, UBAP2L, UBD, UBE2C, UBE2E3, UBE2G1, UBE2H, UBE2S, UBE3A, UBE4B, UBR2, UBR7, UBTD1, UBXN2B, UCK2, UGT1A5, UGT1A8, UGT2B15, ULK1, UNKL, UPK1B, UQCRHL, UROS, USF1, USH2A, USP1, USP10, USP14, USP18, USP2, USP4, USP47, USP9X, UTP18, UTP3, UTRN, UTS2B, VAMP2, VAPB, VBP1, VCAM1, VCPIP1, VEGFA, VEGFC, VEGFD, VIM, VOPP1, VPS28, VPS4A, VPS4B, VSIG10, VSNL1, VSTM2A, VWCE, WARS1, WASF3, WDR1, WDR36, WDR37, WDR91, WIF1, WIPF1, WNT1, WNT16, WNT4, WTAP, WWOX, YES1, YKT6, YWHAB, YWHAE, YWHAG, YWHAH, YWHAZ, ZBTB10, ZBTB18, ZBTB20, ZC3H12C, ZC3HAV1, ZFP36L1, ZFR, ZMAT3, ZMPSTE24, ZNF106, ZNF146, ZNF200, ZNF217, ZNF280D, ZNF33A, ZNF462, ZNF516, ZNF521, ZNF583, ZNF587, ZNF609, ZNF652, ZNF7, ZNF862, ZNRF2, ZYG11B

Column: 1476-4598-12-70-S6.xlsx-c2_all_v3_1_symbols_7ARACNE_FAe-ADH6
Genes (1815): A2M, AAR2, ABCA1, ABCA12, ABCA3, ABCA4, ABCA5, ABCB1, ABCC5, ABCD4, ABCF2, ABCG1, ABHD14A, ABHD15, ABHD2, ABHD3, ABL1, ABLIM3, ABR, ABTB2, ACAA1, ACAA2, ACKR3, ACOT13, ACOT4, ACOX1, ACSL1, ACSL4, ACSM3, ACSS3, ACTG1, ACTG2, ACTN2, ACTR3, ACVR2A, ACY1, ADAM17, ADAMTS15, ADAMTS3, ADCY3, ADCY6, ADCY8, ADD3, ADGRF5, ADGRG1, ADGRG6, ADH1B, ADH5, ADIRF, ADK, ADM, ADO, ADRA2B, AGAP1, AGFG1, AGPAT2, AGT, AIF1, AIG1, AIM2, AK7, AKAP10, AKAP12, AKAP9, AKR7A2, AKT2, AKTIP, ALAD, ALDH1A1, ALDH1L1, ALDH3A2, ALDH9A1, ALDOA, ALDOC, ALG3, ALMS1, AMD1, ANGEL2, ANK2, ANKFY1, ANKLE2, ANKRD6, ANLN, ANP32B, ANXA1, ANXA11, ANXA2, ANXA4, AP1S3, AP2B1, AP3B1, AP3D1, AP4S1, APBB1IP, APBB2, APC, APH1A, APOBEC3B, APOE, APOL3, APP, APPBP2, APTX, AQP3, ARAF, AREG, ARF6, ARFGAP3, ARFRP1, ARHGAP17, ARHGAP19, ARHGAP35, ARHGAP9, ARHGDIA, ARHGEF18, ARHGEF25, ARHGEF40, ARL6IP5, ARPC1B, ARX, ASAH2, ASCL1, ASF1B, ASGR1, ASNS, ASPN, ASS1, ATAD2B, ATF1, ATF3, ATF4, ATG101, ATG4D, ATP11B, ATP13A2, ATP1A2, ATP2A1, ATP2A2, ATP2B4, ATP4B, ATP5F1C, ATP5MF, ATP5MG, ATP6V0E1, ATP6V0E2, ATP6V1D, ATP8A1, ATP8B1, ATXN10, AVIL, AVP, AVPR2, AXL, B2M, BAD, BAG1, BAMBI, BBX, BCAT1, BCKDHA, BCL2A1, BCL6, BDKRB2, BEND7, BEX1, BGN, BHLHE40, BICD2, BICDL1, BIRC2, BLVRA, BMERB1, BMP1, BMP4, BMPR1A, BMPR1B, BNIP3, BNIPL, BRCA1, BRCA2, BRF1, BRIX1, BSPRY, BTBD10, BTBD8, BTG1, BUB1, C11orf58, C1QTNF12, C1S, C2CD5, C4orf46, CA1, CA12, CACNA1I, CACNA2D4, CACNG3, CALD1, CALHM5, CALM1, CALM3, CAMK2A, CAMK2G, CAMKK2, CAMSAP3, CAND2, CAP2, CAPN3, CAPN6, CAPS2, CASP8, CAV1, CAVIN1, CBLB, CBR1, CBX1, CCDC148, CCDC85B, CCDC85C, CCL18, CCL22, CCL23, CCL25, CCL3, CCM2L, CCN1, CCN5, CCNB1, CCND1, CCND3, CCNF, CCPG1, CCR5, CCT2, CD1D, CD2, CD276, CD40, CD5, CD53, CD55, CD58, CD59, CD68, CD79A, CD82, CD8A, CD9, CD99, CDC14B, CDC20, CDC23, CDC42, CDC42EP5, CDC50A, CDC6, CDCA5, CDCA7, CDCA7L, CDH1, CDH6, CDK1, CDK14, CDK16, CDK18, CDK19, CDK2AP1, CDK4, CDK6, CDK7, CDKN1A, CDKN1C, CDKN2C, CDT1, CEACAM6, CEBPE, CEL, CELF2, CELSR1, CENPN, CENPP, CENPV, CENPW, CEP70, CEP72, CERS4, CES3, CFB, CFH, CHCHD4, CHD1, CHD7, CHGA, CHPF, CHPT1, CHRNB1, CHRNB4, CHST11, CHSY1, CHUK, CIB2, CIITA, CILK1, CKS2, CLCA2, CLDN16, CLDN18, CLDN4, CLEC1A, CLEC2B, CLEC2D, CLEC7A, CLIC1, CLIC4, CLIP4, CLPTM1, CLTA, CLTC, CLVS2, CMPK1, CMTR1, CNN1, CNOT2, CNOT6, CNOT9, CNTN4, CNTNAP2, COA3, COG6, COL13A1, COL1A2, COL27A1, COL4A1, COL4A5, COL4A6, COL5A1, COL6A2, COL6A3, COL8A1, COPZ2, CORO1A, CORO1C, CORO2B, COX6C, COX7A2L, COX7B2, CPA3, CPEB2, CPEB4, CPLX1, CPPED1, CPSF6, CPXM1, CR1L, CRACD, CREBZF, CRLS1, CRYAB, CSF1, CSF2, CSF2RA, CSH1, CSNK1E, CSNK2A2, CSRP2, CST3, CSTF1, CTNNA2, CTNNB1, CTNND1, CTSB, CTSF, CTSG, CTSK, CTTN, CUL1, CUL7, CXADR, CXCL10, CXCL11, CXCL12, CXCL2, CXCL6, CXCL8, CXCL9, CYB5D1, CYBA, CYBRD1, CYC1, CYP24A1, CYP2E1, CYP3A43, CYP4A22, CYTH3, D2HGDH, DACT1, DAD1, DBF4, DBP, DCAF15, DCLK1, DCLRE1A, DCN, DCP2, DCPS, DCT, DCUN1D2, DDAH1, DDIT4, DDT, DDX31, DEFA1B, DENND2B, DEPDC7, DEPTOR, DESI2, DGCR6, DGKB, DGKG, DHRS9, DIABLO, DKK4, DLG1, DLX2, DLX5, DNAI1, DNAI2, DNAJA1, DNAJB11, DNAJB6, DNAJC12, DNMT1, DNPH1, DNTTIP2, DOCK1, DOCK2, DOCK8, DPP3, DPT, DPY19L1, DRG2, DSEL, DSP, DTL, DTX4, DUSP1, DUSP3, DUSP4, DUSP6, DUSP9, E2F2, EBP, ECHDC2, EDC4, EDN2, EEF1A1, EEF1E1, EEF2, EFHC1, EFHD2, EFNA3, EFS, EGF, EGR3, EHHADH, EIF2AK4, EIF2S2, EIF3C, EIF4B, EIF4G2, EIF4G3, ELAPOR1, ELAVL2, ELF1, ELF3, ELF4, ELK3, ELMOD1, ELOB, ELOC, EMCN, EMID1, EMP1, ENPP1, ENTREP3, EP300, EPB41L3, EPB41L4B, EPHA4, EPHB2, EPHB3, EPHX1, EPM2AIP1, EPPK1, EPS15, ERBB3, ERCC4, ERLIN2, ERRFI1, ETFB, ETS1, ETV5, EVI5, EVPL, EXO1, EXOSC2, EXT1, F10, F11R, FABP2, FABP3, FABP4, FABP5, FABP6, FADS3, FAH, FAM120A, FAM13B, FAM149A, FAM162A, FAM3D, FAM47B, FANCC, FANCF, FANCI, FAR2, FARSA, FAS, FAT4, FBN1, FBXO28, FBXO45, FCER1A, FCF1, FCGR2A, FEN1, FES, FGF12, FGF6, FGF8, FGFR2, FGL2, FHL1, FILIP1L, FKBP1A, FKBP5, FLOT2, FMO1, FMOD, FNBP1, FNTA, FOS, FOXC2, FOXD1, FOXF1, FOXM1, FOXO1, FOXO3, FOXRED2, FPR2, FPR3, FRMD3, FRMD5, FRY, FRZB, FSD1L, FST, FSTL1, FTL, FUBP3, FUCA1, FUS, FUT4, FXYD3, FYN, FZD3, FZD6, FZD7, G3BP1, GAB1, GABARAP, GABARAPL1, GABRA2, GABRA6, GABRB3, GADD45B, GALC, GALNT1, GALNT10, GALR1, GAPDH, GATA4, GBE1, GBP1, GBP7, GCKR, GDF15, GDF6, GDPD2, GDPD5, GFI1, GFRA1, GGT7, GINS2, GJA1, GK3, GLI1, GLIPR2, GLTP, GLUL, GLYAT, GMDS, GMNN, GNA11, GNA13, GNAI3, GNAO1, GNAS, GNAZ, GNG10, GNG11, GNG12, GNGT2, GNPDA1, GOLGA1, GOLT1B, GPATCH8, GPC4, GPD1, GPN2, GPR107, GPR158, GPR160, GPR37, GPR68, GPRC5A, GPRC6A, GPX4, GRAMD1C, GRB2, GREB1, GRK1, GSDMD, GSK3A, GSTA4, GSTM4, GSTT1, GTF2F1, GTF2F2, GTF2H5, GTSE1, GUCY1A1, GUCY1B1, H2AC14, H2AC18, H2AC20, H2AC4, H2AC6, H2AJ, H2AX, H2AZ1, H2AZ2, H2BC12, H3C10, H4C14, H4C3, H4C9, HAGH, HAUS2, HAUS3, HBEGF, HCLS1, HDAC1, HDAC9, HDGF, HDLBP, HEATR6, HELT, HERPUD1, HES1, HEXB, HHIP, HIBADH, HIF1A, HIGD1A, HINT1, HIVEP3, HK2, HLA-A, HLA-DMA, HLA-DQA2, HLA-DQB1, HLA-DRA, HLA-DRB3, HLA-DRB4, HLA-E, HLCS, HLF, HMCES, HMGA1, HMGB2, HMGCR, HMGCS2, HMGN1, HMMR, HNMT, HNRNPA1, HNRNPA2B1, HNRNPA3, HNRNPC, HNRNPH3, HNRNPUL1, HOATZ, HOXA11, HOXA7, HOXB3, HOXC13, HOXC9, HP, HPF1, HPRT1, HPS1, HR, HS2ST1, HS3ST3A1, HSD11B2, HSD17B10, HSD17B14, HSD17B2, HSD17B8, HSD3B1, HSP90AA1, HSPA14, HSPE1, HTRA1, HYCC1, ICAM2, ICAM4, ICAM5, ID2, ID3, ID4, IDE, IER5, IFI27, IFI35, IFIH1, IFIT1, IFNA4, IFNAR1, IFNG, IFT140, IFTAP, IGBP1, IGF1R, IGF2R, IGFALS, IGFBP2, IGFBP3, IGFBP4, IGSF3, IGSF5, IKBIP, IKBKB, IKBKG, IL13, IL17RB, IL1B, IL1R1, IL4R, IL5RA, IL6, IL7, IL7R, ILRUN, INHBA, INHBB, INO80B, INPP5B, INS, INTS7, IRAK1, IRF8, IRF9, IRS1, ISL1, ITGA2B, ITGA3, ITGA5, ITGAL, ITGB1, ITGB4, ITGB5, ITK, ITPR1, ITPR2, ITPR3, JAG2, JAK2, JAM3, JCAD, JPH3, JPT1, JUNB, JUP, KANSL1, KATNA1, KCNA3, KCNE5, KCNH1, KCNH6, KCNJ12, KCNJ3, KCNJ6, KCNMB2, KCNN4, KCNQ1, KCNS1, KCTD11, KCTD7, KDELR2, KDELR3, KDM3A, KDM4B, KDR, KHDRBS2, KIAA0513, KIF14, KIF16B, KIF20A, KIF4A, KIR2DL5A, KLF12, KLF2, KLF4, KLF5, KLF6, KLHL21, KLHL41, KLHL6, KLRD1, KMT2A, KNL1, KNTC1, KPNB1, KRAS, KRIT1, KRT14, KRT81, KRT86, KYNU, LAMA2, LAMB3, LAMC2, LAMP1, LAP3, LARP7, LASP1, LATS2, LBR, LBX1, LCLAT1, LDLRAD4, LECT2, LENG8, LEPR, LGALS1, LGALS3, LHFPL6, LHX3, LIAS, LIG3, LIMK1, LIPT2, LMAN1, LMO4, LONRF2, LOX, LOXL4, LPA, LPCAT1, LPP, LRFN3, LRP1B, LRP6, LRRC1, LRRC14, LRRC17, LRRC32, LRRK2, LRRN2, LRRTM4, LSAMP, LSM6, LSM7, LUC7L2, LYAR, LYL1, LYN, LYPLA2, LYSMD4, LYZL6, MACC1, MAGEA12, MAGEC1, MAGED1, MAGED2, MAGOH, MALL, MALT1, MAN2A2, MAP1LC3C, MAP2K2, MAP2K3, MAP2K5, MAP2K6, MAP3K1, MAP3K14, MAP3K6, MAP4K1, MAP7, MAP7D3, MAPK1, MAPK11, MAPK12, MAPK13, MAPK8, MAPK8IP2, MAPRE1, MARK2, MBD2, MBD6, MBNL2, MBNL3, MBOAT1, MBTPS1, MC4R, MCL1, MCM10, MCM3, MCM4, MCM5, MCM6, MCM7, MCOLN2, MCTP1, MCTS1, MDM2, MEA1, MED11, MED13L, MEF2C, MELK, METAP2, METRN, MFGE8, MFN2, MFNG, MFSD11, MFSD2A, MFSD8, MGAT1, MGAT4B, MIA, MICB, MID1, MIGA1, MIMS2, MINDY3, MKI67, MKNK2, MKRN1, MLXIPL, MMD, MMP1, MMP19, MMP2, MMP24, MMP28, MMP3, MMP8, MOB3B, MPG, MPHOSPH9, MPP2, MRPL11, MRPL12, MRPL53, MRPL54, MRPS15, MRPS22, MS4A3, MSL2, MSR1, MST1, MSX1, MT-ND4, MT1H, MT2A, MTAP, MTARC1, MTCL2, MTDH, MTERF1, MTHFD1, MTMR4, MTOR, MTURN, MUC4, MX2, MYBL2, MYC, MYCT1, MYF5, MYH3, MYH9, MYL10, MYL3, MYL7, MYL9, MYLK, MYO1D, MYO9B, N4BP1, N4BP2L1, NAA15, NAALADL1, NABP1, NAPG, NARS1, NAV1, NBL1, NCAPH, NCBP3, NCF1, NCKIPSD, NCLN, NCOA1, NCOA2, NCOR2, NDC80, NDN, NDRG4, NDUFA13, NDUFB3, NDUFB7, NDUFV3, NEDD8, NEFH, NEGR1, NEK2, NEK6, NELFCD, NFATC2, NFATC4, NFE2L1, NFIB, NFKB1, NFKB2, NFKBIZ, NFYA, NFYC, NGRN, NHSL3, NID1, NKG7, NKIRAS1, NLRP1, NLRP2, NMRK1, NOCT, NOL12, NOL8, NOP16, NOP56, NOTO, NPM1, NPY2R, NR1D1, NR1I2, NR2C1, NR4A1, NR4A3, NRAS, NRCAM, NREP, NRG1, NRL, NSD2, NTAN1, NTAQ1, NTHL1, NTN1, NTRK3, NUMA1, NUP93, NXNL2, NXPE2, OAS1, OASL, OAT, OGFR, OGT, OIP5, OLFML2B, OLFML3, OMD, ONECUT2, OPLAH, OPN3, OR2T34, OR6C74, OR6N1, OR9K2, ORC1, OSBPL8, OSMR, OTUD4, P2RX1, P2RX5, PA2G4, PABIR1, PABPC1L, PACS1, PAG1, PAICS, PAIP1, PAK1, PALLD, PAM, PAPOLA, PARD3, PARD6A, PARD6G, PARM1, PAX6, PBLD, PCBD1, PCBP2, PCDH17, PCDH7, PCK2, PCLAF, PCNX1, PCOLCE2, PCP4, PDAP1, PDE4A, PDE4DIP, PDE6B, PDGFB, PDGFRA, PDGFRB, PDIA3, PDK1, PDK4, PDLIM3, PDLIM4, PDLIM5, PDPN, PDS5B, PDXK, PDZK1, PDZK1IP1, PEBP1, PELO, PER3, PERP, PEX2, PFKFB3, PFKFB4, PGAP1, PGAP2, PGBDF, PGC, PGF, PGK1, PGM1, PHACTR1, PHB1, PHF3, PHLDA2, PHLDA3, PI3, PIDD1, PIGY, PIK3CA, PIK3CB, PIK3CD, PIK3IP1, PIK3R1, PIK3R2, PIK3R3, PIK3R5, PIP, PIPOX, PIWIL4, PLA2G12A, PLA2G4A, PLAAT2, PLAT, PLAUR, PLCB3, PLCZ1, PLD3, PLEKHA1, PLET1, PLIN3, PLOD2, PLP1, PLPP3, PLTP, PLXDC1, PLXNA3, PLXND1, PML, PMPCA, PNMA1, PNOC, POF1B, POLA1, POLE2, POLR1C, POLR2E, POLR2F, POLR2J, POLR2L, POLR3A, POLR3K, POMZP3, POU2F1, PPARA, PPARGC1B, PPBP, PPIB, PPID, PPIL6, PPM1H, PPM1N, PPP1R7, PPP1R8, PPP2CB, PPP2R1B, PPP2R3A, PPP3CB, PPP3R1, PPRC1, PRDX2, PRELID1, PREP, PRG4, PRICKLE1, PRIM1, PRKACA, PRKCB, PRKCE, PRKCSH, PRKDC, PRKG1, PRKX, PROM1, PRRC2B, PRRC2C, PRRX2, PRSS22, PRSS8, PRXL2A, PSAPL1, PSCA, PSG1, PSIP1, PSMA2, PSMA3, PSMA4, PSMA6, PSMB1, PSMB10, PSMB3, PSMB4, PSMB6, PSMB7, PSMB8, PSMB9, PSMC3, PSMD10, PSMD12, PSMD13, PSMD4, PSMD5, PSMD8, PSMD9, PSME1, PSME2, PSME4, PSMF1, PSMG1, PTAFR, PTAR1, PTEN, PTGES, PTGES3, PTGIR, PTGIS, PTH2R, PTHLH, PTP4A3, PTPN1, PTPN11, PTPN13, PTPN14, PTPRF, PTPRM, PTPRZ1, PTTG1, PTX3, PUS10, PXN, PYCR1, PYY, QDPR, RAB11FIP1, RAB2A, RAB2B, RAB30, RAB38, RAB40C, RAB4A, RABEPK, RAC1, RAD23A, RAD23B, RAD52, RAF1, RAP2C, RARA, RARS1, RASA1, RASD2, RASEF, RASGRF1, RASGRP3, RB1, RBAK, RBBP5, RBBP6, RBFOX2, RBKS, RBM12, RBM14, RBM22, RBM25, RBM7, RBM8A, RBP7, RBPJ, RBX1, RDH10, RDX, RELA, RESF1, RFC2, RFC3, RGL3, RGR, RGS10, RGS13, RGS4, RGS5, RHO, RHOB, RHOBTB3, RHOQ, RIGI, RIPK4, RIT2, RMI1, RND1, RND3, RNF128, RNF213, RNF24, RNF7, RNFT1, ROBO3, ROR2, RORB, RPE, RPL10A, RPL13, RPL13A, RPL17, RPL21, RPL22, RPL23, RPL26, RPL28, RPL6, RPL7A, RPLP1, RPLP2, RPN1, RPS16, RPS18, RPS24, RPS27A, RPS27L, RPS6KA2, RPS6KA5, RPSA, RRAGA, RRAGD, RRBP1, RRM1, RRM2, RRN3, RSRP1, RSU1, RTCB, RUNX1, RYK, S100A4, S100A8, S1PR3, SACK1D, SAMD9L, SAP30, SAPCD2, SAR1B, SARAF, SART3, SAT1, SATB2, SBSPON, SCARB2, SCD, SCYL2, SDC2, SDF2L1, SDR9C7, SECTM1, SEL1L, SELENOI, SELENOM, SELP, SEMA4C, SEPHS1, SEPTIN11, SEPTIN4, SEPTIN6, SEPTIN9, SERINC3, SERPINA1, SERPINB2, SERPINB8, SERPINC1, SERPINF2, SERTAD1, SF3B4, SFN, SFRP1, SFRP2, SFXN3, SGK1, SGO1, SGSM3, SH2B1, SH3BP5, SH3GL3, SH3GLB2, SHC1, SHMT2, SHOX2, SIGLEC15, SIGLEC5, SIGMAR1, SKP2, SLAMF7, SLBP, SLC12A1, SLC12A2, SLC15A3, SLC15A5, SLC16A5, SLC18A3, SLC1A1, SLC1A4, SLC1A5, SLC20A1, SLC24A3, SLC24A4, SLC25A3, SLC25A38, SLC25A4, SLC25A6, SLC26A1, SLC27A1, SLC29A1, SLC29A4, SLC2A1, SLC2A10, SLC2A3, SLC2A4, SLC30A7, SLC35D2, SLC35F6, SLC35H1, SLC38A6, SLC39A14, SLC39A4, SLC43A1, SLC45A4, SLC5A12, SLC5A3, SLC6A11, SLC6A8, SLC71A2, SLC7A1, SLIRP, SLIT1, SLIT3, SMAD9, SMARCA4, SMARCA5, SMC1A, SMG1, SMNDC1, SMOC1, SMOX, SNN, SNRPB, SNTB1, SNX1, SNX7, SOCS2, SOCS3, SOD1, SOD2, SORD, SOS1, SOS2, SOX4, SPARC, SPON1, SPP1, SPRED2, SPTB, SQOR, SREBF2, SRGN, SRM, SRPX, SRSF11, SRSF2, SRSF6, SRSF9, ST3GAL3, ST3GAL4, ST3GAL5, ST8SIA1, ST8SIA6, STAT3, STAT5A, STAT6, STC1, STK10, STMN1, STOX1, STRADB, STX10, STX11, STX16, STX1A, SUCLG1, SULF1, SUMF2, SUMO1, SUPT16H, SUPT6H, SYBU, SYN3, SYNE2, SYNJ2, SYNM, SYNPO2L, SYPL1, SYT4, TAB2, TAC1, TACSTD2, TAF10, TAF9, TAFA3, TAFA5, TAGLN, TAP2, TARBP1, TARS2, TAS2R8, TBC1D15, TBCB, TCEA3, TCF3, TCF7, TCF7L1, TCIM, TEFM, TEX12, TFDP1, TFPI, TGFA, TGFB1, TGFB3, TGFBR1, THEMIS2, THRA, TIE1, TIGIT, TIMM10B, TIMP1, TIMP2, TIPARP, TIRAP, TJP2, TK1, TLE2, TLE3, TLX1, TM4SF1, TM6SF1, TM7SF2, TM9SF3, TMBIM6, TMCC1, TMEM116, TMEM130, TMEM164, TMEM176B, TMEM255A, TMEM26, TMEM45B, TMEM67, TMEM87B, TMEM9B, TMPRSS4, TMT1A, TMTC1, TMTC2, TNF, TNFRSF10A, TNFRSF10B, TNFRSF12A, TNFRSF1A, TNFSF10, TNFSF13, TNIK, TNNC1, TNNI2, TNNT1, TNPO1, TOB1, TOP2A, TP53, TPD52L1, TPM3, TPM4, TPPP3, TPR, TPSAB1, TRABD2A, TRAFD1, TRAIP, TRANK1, TREX1, TRH, TRIM14, TRIM2, TRIM25, TRIO, TRIP13, TRIT1, TRPC1, TSC1, TSC2, TSHR, TSLIG3A, TSLP, TSPAN12, TSPAN3, TSPAN4, TSPAN8, TSPOAP1, TSSC4, TTC3, TTR, TUBA1A, TUBA3D, TUBA4A, TUBGCP5, TWF2, TWSG1, TXNRD1, TXNRD3, TYMS, TYROBP, U2AF2, UBA1, UBA52, UBAC1, UBAP2L, UBE2G2, UBE2J2, UBE2K, UBE2S, UBE3B, UBXN1, UGCG, UGT1A6, UGT1A7, UGT1A9, UGT2B10, ULK1, UNG, UQCC2, UQCR11, UQCRQ, USF2, USP14, USP18, USP38, USP42, UTS2R, UVSSA, VAMP1, VAMP3, VARS2, VAT1, VAV2, VAV3, VBP1, VCAM1, VCAN, VCL, VEGFA, VEGFB, VGF, VGLL1, VIL1, VKORC1, VLDLR, VNN1, VPREB3, VPS35, VPS37C, VPS8, VSNL1, VTN, VWF, WAPL, WASF1, WDR26, WDR48, WDR75, WEE2, WIPI2, WNT10B, WNT8B, WSB1, WWC2, WWOX, XAF1, XIAP, XRCC1, XRCC6, YBX3, YES1, YPEL1, YWHAG, YWHAZ, ZBTB18, ZCCHC8, ZDHHC13, ZDHHC7, ZDHHC8, ZFP36L1, ZFP36L2, ZFP90, ZFP91, ZFPM1, ZG16, ZGPAT, ZHX2, ZHX3, ZMAT1, ZMYM2, ZMYM6, ZNF160, ZNF165, ZNF185, ZNF22, ZNF226, ZNF229, ZNF230, ZNF273, ZNF3, ZNF318, ZNF37A, ZNF546, ZNF554, ZNF599, ZNF641, ZNF768, ZNF84, ZNF862, ZNRF2, ZWINT
